Paper: PMC11135829 (part 2 of 2)
Source: Rummagene, which extracts columns of genes from supplementary tables. Genes are given as human symbols even where the study used another organism, and not in the table's order.

Column: KAUP_A_2281128_SM6076.xlsx-proteins_HIV_seq_and_humanDB-Unnamed_25
Genes (18): C1QBP CSNK2A1 CSNK2A2 EFTUD2 HNRNPA2B1 MAGEF1 POLR2C RPL18 RPL21 RPL27 RPL7 RPLP0 RPS24 RPS9 SRP9 SSBP1 TRIM3 UBA1

Column: KAUP_A_2281128_SM6076.xlsx-proteins_HIV_seq_and_humanDB-Unnamed_30
Genes (33): CSNK2A1 DDX17 DHX9 EFTUD2 H2BC15 H3C1 H4C1 HNRNPA2B1 HNRNPA3 HNRNPC HNRNPM IGF2BP1 ILF2 MAGOHB MRPS25 NPM1 NUCLEOLIN PARP1 POP1 PRDX3 RPL31 RPLP0 RPLP2 RPS13 RPS2 RPS27A RPS4X SART3 SFPQ SND1 SRP9 SSB TRIM2

Column: KAUP_A_2281128_SM6076.xlsx-proteins-Unnamed_3
Genes (2030): AAMDC AAR2 AARS2 AATF ABCA6 ABCC1 ABCD3 ABCE1 ABCF1 ABHD12 ABI3 ABRAXAS1 ACAD11 ACADM ACADSB ACAP2 ACAT1 ACAT2 ACIN1 ACLY ACOT13 ACOT8 ACSL3 ACTA1 ACTB ACTG1 ACTL6A ACTN4 ACTR1A ACTR1B ACYP1 ADAMTS16 ADAR ADD1 ADGRL3 ADI1 ADO ADPRH AFG3L2 AGK AGTPBP1 AHI1 AHSA1 AIFM1 AIMP1 AIMP2 AIP AKAP8L ALB ALDH18A1 ALDH1A2 ALDH1L1 ALDH1L2 ALDOA ALKBH5 ALX1 ALYREF AMOT AMPD2 ANK3 ANKFY1 ANKRD12 ANKRD26 ANKRD36C ANP32A ANP32B ANP32E ANXA1 ANXA2 AP1B1 AP2A2 AP2B1 AP2S1 AP3B1 AP3D1 AP3S1 APEX1 API5 APLP2 APOD APOL2 ARCN1 ARF1 ARF3 ARF4 ARF5 ARF6 ARG1 ARHGAP24 ARID1A ARL1 ARL10 ARL11 ARL3 ARLN ARMC3 ARMC6 ARPC3 ARPC4 ASF1A ASL ASNS ASPH ATAD3A ATAD3B ATL3 ATOX1 ATP11B ATP12A ATP1A1 ATP1A3 ATP1B3 ATP2A2 ATP5F1A ATP5F1B ATP5F1C ATP5F1D ATP5IF1 ATP5ME ATP5MF ATP5MF-PTCD1 ATP5MG ATP5MK ATP5PB ATP5PD ATP5PF ATP5PO ATP6AP2 ATP6V1A ATP6V1G1 ATRX ATXN10 ATXN2L AZGP1 B3GALNT2 BABAM2 BACH1 BAG6 BANF1 BAZ1A BAZ1B BAZ2B BCAS2 BCKDHA BCKDHB BCKDK BCLAF1 BEND3 BEND4 BID BLMH BLOC1S2 BLTP2 BMP15 BMS1 BOLA2 BOP1 BRAT1 BRI3BP BRIX1 BSG BTF3 BTF3L4 BUB3 BUD23 BUD31 BYSL BZW1 C11orf68 C11orf98 C18orf54 C1QBP C2CD4C C3 C4A C6 C6orf120 C7orf25 C7orf57 C8orf33 CABCOCO1 CACNA1A CACNA1C CACNA1D CACNA2D1 CACYBP CAD CALCOCO1 CALD1 CALM2 CALML3 CALML5 CALU CAMK2D CAMSAP3 CAND1 CAND2 CANX CAPRIN1 CAPZA1 CAPZA2 CAPZB CASP14 CASR CBFA2T2 CBR1 CBX3 CBX4 CCAR1 CCAR2 CCDC124 CCDC18 CCDC47 CCDC86 CCDC97 CCER2 CCT2 CCT3 CCT4 CCT5 CCT6A CCT7 CCT8 CD2BP2 CD320 CDC123 CDC20 CDC42 CDC42EP1 CDC5L CDC73 CDCA5 CDCA8 CDH2 CDIPT CDK1 CDK11A CDK13 CDK16 CDK18 CDK5 CDK9 CDKN2A CDV3 CEBPD CEBPZ CELF1 CENPE CENPT CENPV CEP170 CETN2 CFAP20 CFAP210 CFAP99 CFL1 CFL2 CGGBP1 CGNL1 CHAMP1 CHCHD1 CHCHD2 CHCHD3 CHCHD4 CHD3 CHD4 CHERP CHID1 CHMP2A CHMP2B CHMP4B CHMP7 CHST3 CHTOP CIAO2B CIP2A CIRBP CISD1 CISD2 CISD3 CKAP4 CKAP5 CKB CKMT1A CKS1B CLASP2 CLN5 CLNS1A CLPB CLTC CMAS CMC1 CMC2 CNBP CNIH4 CNKSR3 CNN2 CNP COA3 COA6 COBL COIL COLGALT1 COMMD4 COMMD9 COPA COPB1 COPB2 COPE COPG1 COPG2 COPS2 COPS4 COPS8 COPZ1 COQ5 COQ8A COX17 COX4I1 COX5A COX5B COX6B1 COX6C COX7A2 COXFA4 COXFA4L2 CPB1 CPNE7 CPSF3 CPSF6 CPSF7 CPVL CRB1 CRIPT CRKL CS CSDE1 CSE1L CSNK1A1 CSNK2A1 CSNK2A2 CSNK2B CSRP2 CSTA CSTB CSTF1 CSTF3 CTCF CTNNA1 CTNNA2 CTPS1 CTSA CTTN CUL4B CUL7 CUTA CYB5R2 CYC1 CYCS CYFIP1 CYP19A1 CYP1A1 CYP46A1 DAD1 DAP3 DARS1 DAZAP1 DBN1 DCAF1 DCAF7 DCD DCTN1 DCTN2 DCTN3 DCTN4 DCTN5 DCTPP1 DCUN1D5 DDA1 DDB1 DDOST DDX1 DDX10 DDX17 DDX18 DDX20 DDX21 DDX23 DDX24 DDX27 DDX39A DDX39B DDX3X DDX42 DDX46 DDX47 DDX5 DDX50 DDX6 DEK DENND1B DENR DHCR7 DHRS7 DHRS7B DHX15 DHX16 DHX30 DHX36 DHX38 DHX9 DIABLO DIAPH1 DICER1 DIMT1 DIS3 DIS3L2 DKC1 DMD DNAAF5 DNAH10 DNAJA1 DNAJA2 DNAJA3 DNAJB1 DNAJB11 DNAJB12 DNAJB6 DNAJC10 DNAJC11 DNAJC13 DNAJC19 DNAJC7 DNAJC8 DNAJC9 DNALI1 DNM3 DNMT1 DNTTIP2 DOCK7 DPH6 DPM1 DPM3 DPYSL5 DRG1 DSC1 DSG1 DSG2 DSP DSTN DTNA DUSP12 DUSP4 DUT DYNLL1 DYNLRB1 EARS2 EBNA1BP2 ECPAS EDF1 EEF1A2 EEF1B2 EEF1D EEF1E1 EEF1G EEF2 EFHD1 EFTUD2 EGLN1 EGLN3 EHMT2 EID3 EIF1 EIF1AD EIF1AX EIF1B EIF2B1 EIF2B2 EIF2B3 EIF2B4 EIF2B5 EIF2S1 EIF2S2 EIF2S3 EIF3A EIF3B EIF3C EIF3D EIF3E EIF3F EIF3G EIF3H EIF3I EIF3K EIF3L EIF3M EIF4A1 EIF4A3 EIF4B EIF4E EIF4E2 EIF4G1 EIF4H EIF5 EIF5A EIF5B EIF6 ELAVL1 ELAVL2 ELOA ELOB ELOF1 EMC2 EMC4 EMC6 EMD ENAH ENO1 ENY2 EPRS1 EPS15 ERAL1 ERBIN ERH ERLIN2 ERP44 ESF1 ESYT2 EWSR1 EXOC1 EXOC3 EXOC5 EXOG EXOSC10 EXOSC2 EXOSC3 EXOSC4 EXOSC6 EXOSC7 EXOSC8 EXOSC9 EZR FAABTP FABP5 FADD FAF2 FAM120B FAM216B FAM32A FAM50A FAM76A FANCI FARSA FARSB FASN FASTKD5 FAU FBL FBXO21 FEN1 FEZ1 FHL1 FIP1L1 FKBP2 FKBP3 FKBP5 FLG FLG2 FLII FLNA FLNB FLOT1 FMR1 FOXG1 FRG1 FTH1 FTL FTSJ3 FUBP3 FUS FXR1 FXR2 FYCO1 G3BP1 G3BP2 GABARAPL2 GALK1 GALNTL5 GANAB GAPDH GAPVD1 GART GATAD2A GATC GBP5 GCDH GCLM GCN1 GDAP1 GDI1 GEMIN4 GEMIN5 GEMIN6 GEMIN7 GET4 GFER GGH GGT7 GIGYF2 GLB1 GLO1 GLRX GLRX3 GLRX5 GLUD1 GLYR1 GMDS GMPS GNAS GNG12 GNG4 GNL3 GNL3L GOLGA2 GOLGA6L2 GORAB GOT2 GPATCH11 GPD1L GPN1 GPN2 GPN3 GPS1 GPX4 GRHL2 GRID2 GRIP1 GRSF1 GRWD1 GSAP GSTK1 GSTP1 GTF2B GTF2F1 GTF2F2 GTF2H4 GTF2H5 GTF2I GTF3C3 GTF3C6 GTPBP1 GTPBP10 GTPBP4 GTSE1 H1-10 H1-2 H1-4 H2AC1 H2AC20 H2AC6 H2AZ2 H2BC1 H2BC15 H2BC21 H3C1 H4C1 HACD3 HADHA HADHB HAUS3 HAUS6 HAX1 HBA1 HBS1L HCFC1 HDAC2 HDGFL2 HDGFL3 HDHD5 HECTD1 HERC1 HEXIM1 HGH1 HIGD1A HKDC1 HLA-B HLA-C HMG20A HMGB1 HMGB2 HMGN3 HNRNPA0 HNRNPA1 HNRNPA2B1 HNRNPA3 HNRNPAB HNRNPC HNRNPCL4 HNRNPD HNRNPDL HNRNPF HNRNPH1 HNRNPH2 HNRNPH3 HNRNPK HNRNPL HNRNPM HNRNPR HNRNPU HNRNPUL1 HNRNPUL2 HOMER1 HOXD13 HP1BP3 HPRT1 HRH4 HRNR HSD17B10 HSD17B12 HSP90AA1 HSP90AB1 HSP90B1 HSPA1B HSPA4 HSPA4L HSPA5 HSPA6 HSPA8 HSPA9 HSPBP1 HSPD1 HSPE1 HSPH1 HTATSF1 HYOU1 IARS1 IBA57 ICE2 IDE IDH1 IDH2 IDH3B IFI16 IFIT5 IFT22 IFT81 IGF2BP1 IGF2BP2 IGF2BP3 IK IKBIP IL18RAP IL1R1 IL32 IL37 ILF2 ILF3 IMMP2L IMMT IMP3 IMP4 IMPDH2 INTS14 IPO11 IPO4 IPO5 IPO7 IPO8 IPO9 IQGAP1 IRAK1 IRS4 ISCA1 ISCA2 ISCU ITGA5 ITGB1 ITPK1 ITPKA ITPRIP IVD IVNS1ABP IWS1 JAK1 JUN JUP KARS1 KATNAL2 KBTBD7 KCNH4 KCNH8 KCTD13 KDM1A KDM5B KHDRBS1 KHSRP KIAA0753 KIAA1614 KIF14 KIF15 KIF1B KIF23 KIF27 KIF2A KIF5B KLC1 KLHL17 KLK6 KNOP1 KPNA1 KPNA2 KPNA3 KPNA4 KPNA6 KPNB1 KRI1 KRR1 KRT1 KRT10 KRT13 KRT14 KRT16 KRT17 KRT18 KRT19 KRT2 KRT3 KRT31 KRT4 KRT5 KRT6A KRT6C KRT73 KRT75 KRT78 KRT85 KRT9 KRTCAP2 KTN1 L1TD1 LACTB LAMP2 LAMP3 LAMTOR4 LANCL2 LAP3 LARP1 LARP4 LARP7 LARS1 LAS1L LASP1 LBR LCN1 LDHA LDHB LENG1 LEO1 LEP LGALS2 LHX1 LIG3 LIMA1 LIMD2 LMAN1 LMNA LMNB1 LMNB2 LMO3 LPCAT1 LRPAP1 LRPPRC LRRC1 LRRC47 LRRC59 LSG1 LSM14A LSM14B LSM2 LSM3 LSM4 LSM5 LSM6 LSM7 LSM8 LTBP1 LTF LUC7L LUC7L2 LUC7L3 LYAR LYZ LZTFL1 MACROD2 MACROH2A1 MACROH2A2 MAGED2 MAGEF1 MAGEL2 MAGOH MAGOHB MAK16 MANF MAP2K2 MAP3K11 MAP4 MAP7 MAP7D2 MAP7D3 MARCKS MASP1 MAST1 MAT2A MAT2B MATCAP2 MATR3 MAZ MBD3 MBNL1 MCAT MCM2 MCM3 MCM4 MCM5 MCM6 MCM7 MCTS1 MCU MDC1 MDH2 MED15 MED30 MEPCE METAP1 METTL1 METTL13 METTL14 METTL16 MFAP1 MGARP MGST3 MICOS13 MIF MIMS1 MKI67 MLEC MMACHC MMGT1 MMS19 MOGS MON2 MORF4L2 MOV10 MPG MPHOSPH10 MRE11 MRGBP MRPL11 MRPL12 MRPL13 MRPL14 MRPL16 MRPL17 MRPL18 MRPL22 MRPL23 MRPL27 MRPL3 MRPL32 MRPL37 MRPL40 MRPL41 MRPL43 MRPL48 MRPL49 MRPL50 MRPL53 MRPL54 MRPL55 MRPL57 MRPL58 MRPS10 MRPS11 MRPS12 MRPS14 MRPS16 MRPS18B MRPS2 MRPS21 MRPS22 MRPS23 MRPS24 MRPS25 MRPS26 MRPS27 MRPS28 MRPS31 MRPS33 MRPS34 MRPS35 MRPS5 MRPS6 MRPS7 MRPS9 MRTO4 MSH2 MSI1 MSI2 MSRB2 MT-ATP6 MT-ATP8 MT-CO2 MT-ND3 MTA1 MTA2 MTCH2 MTDH MTHFD1 MTHFD1L MTHFD2 MTPN MTREX MUSK MVP MYBBP1A MYBPC1 MYH10 MYH11 MYH14 MYH9 MYL12A MYL6 NABP1 NACA NADK NAMPT NAP1L1 NAP1L4 NAPA NARS2 NASP NAT10 NBPF3 NCAPD2 NCAPG NCAPH NCBP1 NCBP2 NCBP2AS2 NCLN NCOA7 NCOR1 NCSTN NDUFA10 NDUFA11 NDUFA12 NDUFA13 NDUFA2 NDUFA3 NDUFA5 NDUFA6 NDUFA7 NDUFA8 NDUFA9 NDUFAB1 NDUFAF3 NDUFAF4 NDUFB1 NDUFB10 NDUFB11 NDUFB3 NDUFB4 NDUFB6 NDUFB7 NDUFB8 NDUFB9 NDUFC2 NDUFS1 NDUFS2 NDUFS3 NDUFS4 NDUFS5 NDUFS6 NDUFS7 NDUFS8 NDUFV1 NDUFV2 NEDD9 NEFM NELFB NEMF NFAT5 NHP2 NIFK NIP7 NIPA1 NIPSNAP1 NIPSNAP2 NKAPL NKRF NME1 NME1-NME2 NME3 NME4 NME5 NMRAL1 NNT NOB1 NOC2L NOC3L NOC4L NOL11 NOL6 NOLC1 NONO NOP10 NOP14 NOP2 NOP56 NOP58 NOSIP NPEPPS NPM1 NPM3 NRDC NSDHL NSF NSMCE3 NT5DC2 NTHL1 NTPCR NUBPL NUCKS1 NUCLEOLIN NUDT11 NUDT12 NUDT21 NUMA1 NUP107 NUP133 NUP153 NUP155 NUP160 NUP205 NUP35 NUP37 NUP43 NUP62 NUP85 NUP93 NUP98 NVL NXF1 OAS2 OAT OBI1 OBSCN OLA1 OPHN1 OR14J1 OR4D5 ORMDL1 ORMDL3 OSBPL8 OSGEP OSTC OTOF OTUB1 OTUD3 P2RX6 P4HA1 P4HB PA2G4 PABPC1 PABPC4 PABPN1 PAF1 PAH PAICS PAK6 PALM2AKAP2 PALS1 PAM16 PARD3 PARP1 PBDC1 PBK PBRM1 PC PCBP1 PCBP2 PCDH15 PCNA PCNT PCOLCE PCSK2 PDAP1 PDCD11 PDCD2 PDCD5 PDCD6 PDE12 PDE6D PDIA3 PDIA5 PDIA6 PDLIM1 PDLIM2 PDLIM3 PDLIM5 PDS5A PDS5B PDSS2 PEAK1 PELO PELP1 PET100 PFDN1 PFDN2 PFDN5 PFDN6 PFKFB3 PFKL PFKP PFN1 PFN2 PGAM5 PHAX PHB1 PHB2 PHF5A PHF6 PHGDH PHIP PHLPP2 PIGK PIGS PIN1 PIN4 PINX1 PIP PIP4K2C PKM PKP1 PKP3 PLEKHA8 PLOD1 PLS3 PNMA2 PNPT1 POLD1 POLDIP2 POLDIP3 POLE3 POLE4 POLR1A POLR1C POLR1F POLR2A POLR2B POLR2C POLR2D POLR2E POLR2G POLR2H POLR2I POLR2J POLR2L POLR3C POLR3K POLRMT POP1 POP4 POP5 POP7 POU2F2 PPA1 PPA2 PPFIBP1 PPIA PPIB PPIF PPIH PPIL1 PPIL3 PPIL4 PPM1B PPM1F PPM1G PPP1CA PPP1CC PPP1R9A PPP2CA PPP2R1A PPP2R2A PPP4C PPP6C PPP6R3 PPT1 PRAF2 PRDX1 PRDX2 PRDX3 PRDX4 PRDX6 PREB PRKCSH PRKDC PRKG1 PRKRA PRMT1 PRMT5 PRMT6 PRPF19 PRPF3 PRPF31 PRPF4 PRPF40A PRPF6 PRPF8 PRPH PRPS1 PRPSAP1 PRPSAP2 PRRC2A PRRC2C PSIP1 PSMA1 PSMA2 PSMA3 PSMA4 PSMA5 PSMA6 PSMA7 PSMB1 PSMB2 PSMB3 PSMB4 PSMB5 PSMB6 PSMB7 PSMC1 PSMC2 PSMC3 PSMC4 PSMC5 PSMC6 PSMD1 PSMD11 PSMD12 PSMD13 PSMD14 PSMD2 PSMD3 PSMD4 PSMD6 PSMD7 PSMD8 PSME3 PSMG3 PSPC1 PTBP1 PTCD3 PTP4A1 PTP4A2 PTP4A3 PTPMT1 PTPRK PTRH2 PUF60 PUM1 PUM3 PURA PURB PUS1 PVALB PWP2 PYCR1 PYCR2 PYCR3 QKI QPCT QPCTL QRSL1 RAB11FIP1 RAB1B RAB32 RAB3GAP2 RABEP1 RABGGTB RABIF RABL2B RACK1 RAD21 RAD23B RAD50 RADX RAE1 RALGAPA1 RALY RAN RANBP1 RANBP2 RANGAP1 RAP1GDS1 RAP2C RAPGEF2 RARS1 RARS2 RAVER1 RB1CC1 RBBP4 RBBP5 RBBP7 RBFA RBIS RBM10 RBM14 RBM15 RBM17 RBM22 RBM25 RBM26 RBM27 RBM28 RBM3 RBM33 RBM34 RBM39 RBM4 RBM44 RBM8A RBMX RBX1 RCC1 RCC2 RCL1 RCN1 RCN2 RCOR3 REV3L RFC1 RFC2 RFC3 RFC4 RFC5 RGPD3 RHOG RHOT1 RHOT2 RIF1 RIMOC1 RIMS2 RIOK1 RIOK3 RIPPLY2 RNASEH2C RNF138 RNF5 RNH1 RNPS1 RO60 ROCK1 RPA1 RPA2 RPA3 RPAP1 RPF2 RPL10 RPL10A RPL11 RPL12 RPL13 RPL13A RPL14 RPL15 RPL17 RPL18 RPL18A RPL19 RPL21 RPL22 RPL22L1 RPL23 RPL23A RPL24 RPL26 RPL26L1 RPL27 RPL27A RPL28 RPL29 RPL3 RPL30 RPL31 RPL32 RPL34 RPL35 RPL35A RPL36 RPL37A RPL38 RPL4 RPL5 RPL6 RPL7 RPL7A RPL7L1 RPL8 RPL9 RPLP0 RPLP1 RPLP2 RPN1 RPN2 RPP14 RPP21 RPP25L RPP30 RPP38 RPP40 RPRD1A RPRD1B RPS10 RPS11 RPS12 RPS13 RPS14 RPS15 RPS15A RPS16 RPS17 RPS18 RPS19 RPS19BP1 RPS2 RPS20 RPS21 RPS23 RPS24 RPS25 RPS26 RPS27 RPS27A RPS27L RPS28 RPS29 RPS3 RPS3A RPS4X RPS5 RPS6 RPS6KC1 RPS7 RPS8 RPS9 RPSA RRBP1 RRP1 RRP12 RRP15 RRP1B RRP9 RRS1 RSBN1L RSL1D1 RSL24D1 RSRC2 RSU1 RTCB RTF1 RTL8A RTP3 RTRAF RUFY1 RUVBL1 RUVBL2 RXYLT1 RYR1 S100A8 S100A9 SAE1 SAFB SAFB2 SAMHD1 SAMM50 SAP18 SARNP SART1 SART3 SBSN SCAF8 SCAND3 SCARA3 SCEL SCFD1 SCNM1 SCO1 SCP2 SCRIB SCYL2 SDCBP SDF2L1 SDF4 SDHA SEC11A SEC13 SEC31A SEC61A2 SELENOH SELENOI SELENOK SELENOM SEPSECS SERBP1 SERPINA12 SERPINB12 SERPINB3 SERPINB6 SERPINH1 SET SETDB1 SF1 SF3A1 SF3A3 SF3B1 SF3B2 SF3B3 SF3B4 SF3B5 SF3B6 SFPQ SFXN1 SFXN3 SIRAL1 SIRT1 SKIC3 SKIC8 SKP1 SLAIN2 SLAMF1 SLC16A1 SLC19A2 SLC1A3 SLC1A5 SLC25A1 SLC25A11 SLC25A12 SLC25A13 SLC25A21 SLC25A22 SLC25A3 SLC25A4 SLC25A40 SLC25A5 SLC25A6 SLC2A1 SLC35A4 SLC3A2 SLC6A15 SLC7A5 SLCO4C1 SLFNL1 SLIRP SLTM SMARCA1 SMARCA4 SMARCA5 SMARCB1 SMARCC1 SMARCC2 SMARCE1 SMC1A SMC2 SMC3 SMC4 SMC6 SMCHD1 SMG6 SMNDC1 SMPD4 SMU1 SNAPIN SND1 SNRNP200 SNRNP27 SNRNP40 SNRNP70 SNRPA SNRPA1 SNRPB2 SNRPC SNRPD1 SNRPD2 SNRPD3 SNRPE SNRPF SNRPG SNRPN SNU13 SNW1 SNX18 SNX3 SOD1 SON SOS2 SOX14 SPAG7 SPAG9 SPATA31C2 SPIN1 SPINDOC SPINK5 SPNS1 SPO11 SPOUT1 SPTAN1 SPTBN1 SPTLC1 SPTY2D1 SRBD1 SRP14 SRP19 SRP54 SRP68 SRP72 SRP9 SRPK1 SRPRB SRR SRRM2 SRRT SRSF1 SRSF10 SRSF11 SRSF2 SRSF3 SRSF5 SRSF6 SRSF7 SRSF9 SSB SSBP1 SSR1 SSR3 SSR4 SSRP1 ST13 STAG2 STAMBPL1 STAU1 STIP1 STK25 STK33 STK38 STK38L STK39 STMN1 STOML2 STRAP STRBP STRN4 STUB1 STX17 STX18 SUB1 SUCLA2 SUCLG1 SUGP2 SUMO3 SUN2 SUPT16H SUPT6H SV2A SYCE1L SYF2 SYMPK SYNCRIP SYNJ2BP-COX16 TACC3 TACO1 TAF10 TAF15 TAF4 TAF9 TAGLN2 TAOK3 TARBP2 TARDBP TARS1 TARS2 TARS3 TBC1D10B TBC1D2 TBC1D4 TBCA TBL2 TBL3 TBP TBX22 TCEA1 TCERG1 TCIM TCOF1 TCP1 TCP11L1 TDRD6 TECPR2 TECR TELO2 TENM1 TESK2 TEX10 TFAM TFG TFRC THOC2 THOC6 THRAP3 THUMPD1 THUMPD3 TIMM13 TIMM17B TIMM21 TIMM23 TIMM44 TIMM50 TIMM8B TIMMDC1 TIPE1 TJP1 TLE3 TLL2 TMBIM6 TMEM109 TMEM11 TMEM126A TMEM214 TMEM33 TMEM39B TMEM43 TMEM70 TMOD3 TMPO TMTC1 TMX3 TNPO1 TNPO3 TOM1L1 TOMM20 TOMM22 TOMM34 TOP1 TOP2A TOP2B TOR1AIP1 TOR1AIP2 TP53 TP53I11 TPD52L1 TPGS2 TPH2 TPI1 TPM3 TPP1 TPR TRA2A TRA2B TRABD TRAF2 TRAFD1 TRAK1 TRAP1 TRAPPC3 TRAPPC5 TRIM2 TRIM21 TRIM23 TRIM25 TRIM26 TRIM28 TRIM3 TRIP12 TRIP13 TRMT10C TRMT112 TRMT6 TRMT61A TSLIG3A TSN TSNAX TSR1 TTC13 TTC8 TTF1 TTN TUBA1A TUBA1B TUBA1C TUBA4A TUBAL3 TUBB TUBB2A TUBB2B TUBB3 TUBB4A TUBB4B TUBB6 TUBB8 TUFM TUT1 TXN TXNDC5 TXNDC9 TXNL4B U2AF1 U2AF2 U2SURP UBA1 UBAC2 UBAP2L UBE2I UBE2L3 UBE2M UBE2N UBE2O UBE2S UBE3C UBL4A UBTF UCHL3 UCK2 UFL1 UGGT1 UGGT2 UGT2B11 UMPS UNC119B UNC45A UPF1 UPF3B UQCC3 UQCC5 UQCR10 UQCRC1 UQCRC2 UQCRHL UQCRQ URGCP USO1 USP15 USP24 USP39 USP7 USP9X UTP14A UTP15 VARS1 VCP VDAC1 VDAC2 VDAC3 VEGFD VIL1 VIM VIRMA VMA21 VPS4A VRK1 VSNL1 VTN WDR12 WDR3 WDR36 WDR43 WDR5 WDR64 WDR77 WDR82 WIZ WRAP53 WSB1 WTAP XPNPEP3 XPO1 XPO5 XPO7 XPOT XRCC5 XRCC6 XRN2 YBX1 YBX3 YTHDC2 YTHDF2 YWHAB YWHAE YWHAG YWHAH YWHAQ YWHAZ YY1 ZC3H11A ZC3H15 ZC3H4 ZC3H8 ZC3HAV1 ZC3HAV1L ZCCHC17 ZFP57 ZG16B ZNF10 ZNF148 ZNF157 ZNF181 ZNF222 ZNF24 ZNF311 ZNF326 ZNF337 ZNF512 ZNF541 ZNF593 ZNF626 ZNF706 ZNF711 ZNG1A ZNRF2 ZW10 ZWILCH

Column: KAUP_A_2281128_SM6076.xlsx-proteins-Unnamed_25; KAUP_A_2281128_SM6076.xlsx-perseus_old-Unnamed_33
Genes (18): AIFM1 ARF4 ARF5 ARL1 ATP2A2 CHAMP1 DPM1 ECPAS HSD17B12 NAMPT SLC16A1 SLC25A22 SRPRB SSR1 TIMM50 TUBB4A TUBB6 XPOT

Column: KAUP_A_2281128_SM6076.xlsx-proteins-Unnamed_30
Genes (24): AIFM1 ARF4 ARF5 ARL1 ATP2A2 ATP5MK CHAMP1 DNAJA1 DNAJA2 EMD HIGD1A HSD17B12 NAMPT PCNA RPN2 SLC16A1 SLC25A22 SRPRB SSR1 TIMM50 TOMM22 TRIP13 UQCRC2 XPOT

Column: KAUP_A_2281128_SM6076.xlsx-proteins-Unnamed_35
Genes (37): ATAD3A CSNK2A1 CSNK2A2 DDB1 DHX36 DHX9 HNRNPM HNRNPUL1 ILF2 LSM2 MAGEF1 NCBP1 NPM3 NUCLEOLIN POLR2C POP1 POP7 RO60 RPL10A RPL13 RPL14 RPL18 RPL21 RPL26L1 RPL27 RPL3 RPL34 RPL4 RPL7 RPS9 SART3 SND1 SRP9 SSBP1 TRIM3 UBE2O YBX1

Column: KAUP_A_2281128_SM6076.xlsx-proteins-Unnamed_40
Genes (74): AMOT ATAD3A CSNK2A1 CSNK2A2 DDX17 DHX9 EFTUD2 EIF5B EMD FAU G3BP2 H2AC1 H2BC15 H4C1 HNRNPA2B1 HNRNPA3 HNRNPC HNRNPD HNRNPDL HNRNPH3 HNRNPM IGF2BP1 ILF3 KRT6C LMNB1 LSM2 MRPS10 NPM1 NUCLEOLIN NUMA1 OLA1 PARP1 POP1 PPP1CC PRDX3 PTBP1 RBM14 RBMX RNH1 RPL13 RPL21 RPL23A RPL27 RPL27A RPL30 RPL31 RPL37A RPL7 RPLP0 RPLP2 RPP14 RPS15A RPS2 RPS24 RPS27A RPS3A RPS4X RPS9 RRP1B SET SFPQ SNRNP200 SNRPA1 SRP68 SRP72 SRP9 SRSF1 SSB SSRP1 TARDBP TRIM2 VIM YBX1 ZNF706

Column: KAUP_A_2281128_SM6076.xlsx-proteins-Unnamed_51
Genes (12): AIFM1 ARF5 ATP1A1 ATP5MK DNAJA1 RCN2 RPN1 SSR1 TRIP13 TUBA4A TUBB TUBB6

Column: KAUP_A_2281128_SM6076.xlsx-proteins-Unnamed_56
Genes (11): AIFM1 ARF5 ATP1A1 ATP5MK DNAJA1 RPN1 RPS27A SLC3A2 SSR1 TRIP13 UQCRC2

Column: KAUP_A_2281128_SM6076.xlsx-proteins-Unnamed_61
Genes (18): C1QBP CSNK2A1 CSNK2A2 EFTUD2 HNRNPA2B1 POLR2C RPL18 RPL21 RPL27 RPL7 RPLP0 RPS2 RPS24 RPS9 SRP9 SSBP1 UBA1 VCP

Column: KAUP_A_2281128_SM6076.xlsx-proteins-Unnamed_66
Genes (70): CALM2 CSNK2A1 CSTA DDX17 DDX5 DHX15 DHX9 EFTUD2 EIF3I H2AC20 H2BC15 H3C1 H4C1 HMGB1 HMGB2 HNRNPA0 HNRNPA1 HNRNPA2B1 HNRNPA3 HNRNPC HNRNPF HNRNPH1 HNRNPM HNRNPU HSPA4 HSPH1 ILF2 KPNA2 LSM6 MAGOHB MRPS22 MRPS25 MRPS27 NPM1 NUCLEOLIN PARP1 PIP POP1 PRDX3 RPL12 RPL31 RPLP0 RPLP2 RPS11 RPS12 RPS13 RPS15A RPS17 RPS2 RPS21 RPS23 RPS27A RPS3 RPS4X RPSA SART3 SF3A1 SF3B1 SF3B3 SFPQ SND1 SRP14 SRP72 SRP9 SSB TPR TXN U2AF1 VIM XRCC6

Column: KAUP_A_2281128_SM6076.xlsx-Perseus-Unnamed_33
Genes (17): AIFM1 ARF4 ARF5 ARL1 ATP2A2 CHAMP1 DPM1 HSD17B12 NAMPT SLC16A1 SLC25A22 SRPRB SSR1 TIMM50 TUBB4A TUBB6 XPOT
